Gene lists read by software from the paper's tables and supplementary files (Rummagene). Names were converted to human gene symbols, whatever the organism studied; row order is not kept.

Genes (24): HGF, IL10, MIF, CCL2, IL9, IL17A, IL13, IL6, CSF1, CCL5, IL18, VEGFA, IL2, TNFSF10, KITLG, IL4, CXCL10, IL5, IL7, CCL27, CXCL9, CCL7, CSF3, CXCL1
Column: Table_1.xlsx-Table_7-Unnamed_1; Table_1.xlsx-Table_9-Unnamed_1; Table_1.xlsx-Table_10-Unnamed_1; Table_1.xlsx-Table_12-Unnamed_1; Table_1.xlsx-Table_14-Unnamed_1; and 1 more
Caption: ranged from 202.48 to 1053.06, suggesting that weak instruments bias would be minimal ( **Supplementary Tables 1**)  Click here for additional data file

Paper: PMC9950638
